Paper: PMC13669379
Source: Rummagene, which extracts columns of genes from supplementary tables. Genes are given as human symbols even where the study used another organism, and not in the table's order.

Column: 41419_2026_9194_MOESM1_ESM.pdf-10-CD86
Genes (6): IL1RN, IL1B, TNF, TNFAIP6, PTGS2, SOCS3

Column: 41419_2026_9194_MOESM1_ESM.pdf-14-Genes_name
Genes (6): GAPDH, TNFAIP6, B2M, SOCS3, PTGS2, IL1RN
